Paper: PMC10342642
Gene lists read by software from the paper's tables and supplementary files (Rummagene). Names were converted to human gene symbols, whatever the organism studied; row order is not kept.

Column: materials-16-04738.pdf-19-D1
Genes (5): ACKR2 CENPX DIO2 DIO3 MAB21L3

Column: materials-16-04738.pdf-19-D1_1
Genes (6): ACKR2 CENPX DIO2 DIO3 MAB21L3 UBA7
